Paper: PMC7447623
Source: Rummagene, which extracts columns of genes from supplementary tables. Genes are given as human symbols even where the study used another organism, and not in the table's order.

Column: 13346_2020_Article_750.nxml--Formulation_identifier
Caption: Fluorescent SL-loaded NCs were prepared by adding either coumarin 6 (**1**)  Formulation identifiers for polymer type and oil coreF1F2F3F4F5F6F7F8F9
Genes (7): ATP5PF, F2, F3, F5, F7, F8, F9
